Paper: PMC5611722
Gene lists read by software from the paper's tables and supplementary files (Rummagene). Names were converted to human gene symbols, whatever the organism studied; row order is not kept.

Column: tp2017153a.nxml--Gene
Caption: top four CpG probes affected by grandmaternal stress during pregnancy, Pearson’s correlations were performed (**Table 3**)  Pearson correlations of children DNA methylation with mental health variablesCORINCFTRSMYD3BARX1CDV during pregnancy
Genes (21): AMD1 ATP5MC1 AXIN2 BARX1 BCL11B CFTR COL1A1 CORIN FAM162A GPR135 GRAMD1C HTR3A KIF3B L3MBTL2 LTBP4 MAP2K5 MYLK RAB37 RAD51B RNASEH2B SMYD3
